Paper: PMC12714578 (part 1 of 4)
Gene lists read by software from the paper's tables and supplementary files (Rummagene). Names were converted to human gene symbols, whatever the organism studied; row order is not kept.

Column: 41586_2025_9579_MOESM4_ESM.xlsx-Suppl_Tab_S3-Chip_Genes_operating_thought_LoFs_from_https_www_nature_com_articles_s41588-024-01755-1_MOESM4
Genes (14): ASXL1, BAX, BRCC3, CHEK2, DNMT3A, KDM6A, PHIP, PPM1D, SH2B3, SIK3, SRCAP, TET2, VMA22, ZNF234

Column: 41586_2025_9579_MOESM4_ESM.xlsx-Suppl_Table_S4-ensembl_gene_id
Genes (275): AARS1, ABCA5, ABCB5, ACLY, ACP3, ACTL7A, ADAM12, ADAM18, ADAMTS17, ADGRB3, ADGRE5, ADSS1, AGO1, AGTPBP1, AHR, AK1, ALDH1A2, ALG6, ANK2, ANO6, AP4E1, APOA5, APPBP2, ARFGAP2, ARHGAP27, ARPC5, ATG2A, ATP6V0A1, ATP6V1D, ATP8B3, AUTS2, BCAR3, BFAR, BPI, C5, CASP3, CATSPERG, CC2D2B, CCDC171, CCDC191, CCDC7, CCNH, CCNT1, CD22, CDC16, CELSR1, CEP83, CERS2, CERS4, CIMIP4, CLPTM1L, CLTC, COL17A1, COL22A1, COL4A3, CPEB2, CRB1, CRTAC1, CSMD1, CSNK1D, CSPG4, CTDSP1, CUX1, CWC22, CYP2C8, DARS1, DCAKD, DHX15, DHX37, DHX57, DLG2, DMXL1, DOCK1, DPF2, DPP4, DPY19L4, DPYSL3, DRC11, DUOX1, DYNC1I1, EGFLAM, ELAPOR1, ENO2, ENPEP, EPB41L2, EPB41L3, EPB41L4A, EPHB6, EPM2AIP1, EPS15L1, EPS8L3, ERI2, EVPL, FAM234B, FAT4, FLNB, FLVCR2, FN1, FRYL, FSIP2, FXYD5, GARIN6, GBA2, GC, GFRA3, GIGYF1, GLI2, GLT8D2, GPR155, GSTM2, H2AC11, HAUS6, HNRNPAB, HPR, HSPB1, IARS1, IDE, INAVA, IPO4, IQGAP2, IRF2BP2, ITGA6, IZUMO1, JAKMIP1, JAKMIP2, JMJD1C, KANK1, KDM2B, KDM5B, KIAA0232, KIF19, KLHL30, KRT85, LARGE2, LILRB2, LMO1, LOXHD1, LRRC74B, LRTOMT, LRWD1, LSS, LTN1, LXN, MACROD2, MCM9, MED16, MEIS3, MIB1, MICAL2, MLPH, MRPL48, MYO18A, MYO1C, MYO7B, MYRIP, NAA20, NAAA, NAALAD2, NARS1, NEK4, NETO1, NF1, NFU1, NLRP7, NRDC, NRIP2, NSMAF, NT5DC3, NUP85, OBP2B, OTOF, P3R3URF-PIK3R3, P4HTM, PACRGL, PASK, PCBD2, PCNT, PCSK5, PDE4D, PDS5A, PDZRN3, PIEZO2, PIPOX, PKHD1, PKP1, PLCE1, PLCZ1, POLR2B, POSTN, PPM1D, PRDM6, PRELP, PRMT3, PSMA7, PTCH2, PTPN3, PTPRZ1, R3HCC1L, RABGEF1, RBMS1, RHBDL2, RHBG, RMDN2, RNASEL, RNF20, RNFT2, ROBO1, RSPH4A, RSRC1, SAMM50, SART3, SCYL1, SELP, SERBP1, SHC3, SHMT1, SLC17A7, SLC17A9, SLC25A26, SLC38A9, SMAP2, SMARCAD1, SMOC1, SPAG1, SPEG, SRP68, ST6GALNAC2, STAC, STAG3, STIM1, SUN1, SYNE1, SYTL3, SZT2, TAF8, TAPBPL, TBC1D23, TCF7L2, TDRD12, TENT5C, TET2, TEX2, TJP3, TMEM126B, TMTC2, TNPO3, TRIM35, TTLL5, TTN, TXK, USP19, USP28, USP36, VCAN, VCPIP1, VIPAS39, VIRMA, VPS11, VPS13B, VPS41, VTN, WDR45B, WDR81, WRN, WRNIP1, WWC2, YJEFN3, YTHDC2, ZAR1L, ZNF2, ZNF20, ZNF385A, ZNF407, ZNF468, ZNF646

Column: 41586_2025_9579_MOESM4_ESM.xlsx-Suppl_Table_S4-gene_name
Genes (277): AARS1, ABCA5, ABCB5, ACLY, ACP3, ACTL7A, ADAM12, ADAM18, ADAMTS17, ADGRB3, ADGRE5, ADSS1, AGO1, AGTPBP1, AHR, AK1, ALDH1A2, ALG6, ANK2, ANO6, AP4E1, APOA5, APPBP2, ARFGAP2, ARHGAP27, ARPC5, ATG2A, ATP6V0A1, ATP6V1D, ATP8B3, AUTS2, BCAR3, BFAR, BPI, C5, CASP3, CATSPERG, CC2D2B, CCDC171, CCDC191, CCDC7, CCNH, CCNT1, CD22, CDC16, CELSR1, CEP83, CERS2, CERS4, CIMIP4, CLPTM1L, CLTC, COL17A1, COL22A1, COL4A3, CPEB2, CRB1, CRTAC1, CSMD1, CSNK1D, CSPG4, CTDSP1, CUX1, CWC22, CYP2C8, DARS1, DCAKD, DHX15, DHX37, DHX57, DLG2, DMXL1, DOCK1, DPF2, DPP4, DPY19L4, DPYSL3, DRC11, DUOX1, DYNC1I1, EGFLAM, ELAPOR1, ENO2, ENPEP, EPB41L2, EPB41L3, EPB41L4A, EPHB6, EPM2AIP1, EPS15L1, EPS8L3, ERI2, EVPL, FAM234B, FAT4, FLNB, FLVCR2, FN1, FRYL, FSIP2, FXYD5, GARIN6, GBA2, GC, GFRA3, GIGYF1, GLI2, GLT8D2, GPR155, GSTM2, H2AC11, HAUS6, HNRNPAB, HPR, HSPB1, IARS1, IDE, INAVA, IPO4, IQGAP2, IRF2BP2, ITGA6, IZUMO1, JAKMIP1, JAKMIP2, JMJD1C, KANK1, KDM2B, KDM5B, KIAA0232, KIF19, KLHL30, KRT85, LARGE2, LILRB2, LMO1, LOXHD1, LRRC74B, LRTOMT, LRWD1, LSS, LTN1, LXN, MACROD2, MCM9, MED16, MEIS3, MIB1, MICAL2, MLPH, MRPL48, MYO18A, MYO1C, MYO7B, MYRIP, NAA20, NAAA, NAALAD2, NARS1, NEK4, NETO1, NF1, NFU1, NLRP7, NRDC, NRIP2, NSMAF, NT5DC3, NUP85, OBP2B, OTOF, P3R3URF-PIK3R3, P4HTM, PACRGL, PASK, PCBD2, PCNT, PCSK5, PDE4D, PDS5A, PDZRN3, PIEZO2, PINX1, PIPOX, PKHD1, PKP1, PLCE1, PLCZ1, POLR2B, POSTN, PPM1D, PRDM6, PRELP, PRMT3, PSMA7, PTCH2, PTPN3, PTPRZ1, R3HCC1L, RABGEF1, RBMS1, RHBDL2, RHBG, RMDN2, RNASEL, RNF20, RNFT2, ROBO1, RSPH4A, RSRC1, SAMM50, SART3, SCYL1, SELP, SERBP1, SHC3, SHMT1, SLC17A7, SLC17A9, SLC25A26, SLC38A9, SMAP2, SMARCAD1, SMOC1, SPAG1, SPEG, SRP68, ST6GALNAC2, STAC, STAG3, STIM1, SUN1, SYNE1, SYTL3, SZT2, TAF8, TAPBPL, TBC1D23, TBC1D7, TCF7L2, TDRD12, TENT5C, TET2, TEX2, TJP3, TMEM126B, TMTC2, TNPO3, TRIM35, TTLL5, TTN, TXK, USP19, USP28, USP36, VCAN, VCPIP1, VIPAS39, VIRMA, VPS11, VPS13B, VPS41, VTN, WDR45B, WDR81, WRN, WRNIP1, WWC2, YJEFN3, YTHDC2, ZAR1L, ZNF2, ZNF20, ZNF385A, ZNF407, ZNF468, ZNF646

Column: 41586_2025_9579_MOESM4_ESM.xlsx-Suppl_Tab_S5-ensembl_gene_id
Genes (1582): AAAS, AADAC, AAR2, ABCA13, ABCA8, ABCC9, ABCF2-H2BK1, ABHD3, ABL1, ACAD9, ACO1, ACRBP, ACSBG2, ACSL3, ACSM4, ACSS1, ACSS3, ACTA1, ACTL6A, ACTL7A, ACTN1, ACTN4, ACTR8, ADAMTS13, ADAMTS17, ADAMTS19, ADAMTS3, ADAMTSL1, ADARB2, ADCY1, ADCY8, ADGRB1, ADGRB3, ADGRL1, ADH4, ADNP, AFDN, AFF1, AFP, AGBL1, AHCYL2, AHDC1, AK7, AKNA, ALCAM, ALG2, ALG8, ALK, ALX4, AMBRA1, AMMECR1L, AMPH, ANAPC15, ANK1, ANK2, ANK3, ANKRD11, ANKRD12, ANKRD17, ANKRD2, ANKRD44, ANKRD52, ANP32A, ANXA9, AP1G1, AP2A2, AP4M1, APPL2, AQP10, AQR, ARFGAP1, ARFGEF1, ARHGAP15, ARHGAP32, ARHGAP35, ARHGAP45, ARHGEF40, ARID1A, ARID1B, ARID2, ARID4A, ARL15, ARMH3, ARRDC1, ASAP2, ASAP3, ASCC1, ASCC3, ASH1L, ASH2L, ASPDH, ASPH, ASPM, ASTL, ASXL1, ASXL3, ATG13, ATG16L2, ATM, ATOH7, ATP10D, ATP13A2, ATP13A3, ATP1B1, ATP2A3, ATP2B1, ATP7B, ATP8B4, ATP9A, ATR, ATRN, ATRNL1, ATXN1, ATXN1L, ATXN2, ATXN7L3, ATXN7L3B, AURKAIP1, AUTS2, AXIN1, B3GNT2, BAZ1A, BAZ2B, BBS9, BCAS3, BCL11A, BCL11B, BCL3, BCL7C, BCS1L, BICD2, BICRA, BLTP1, BMP1, BMPR2, BNC2, BPIFA3, BPIFB2, BPNT2, BPTF, BRCA1, BRCA2, BRINP2, BRPF1, BRSK1, BRWD1, BSG, BTAF1, BZW1, C10orf88, C14orf119, C1orf198, C2CD5, C3AR1, C5, C8G, C9orf72, CABP4, CACNA1A, CACNA1C, CACNA1E, CACNA2D4, CADM3, CADPS, CAMK2A, CAMK2B, CAMSAP1, CAMTA1, CAMTA2, CAPN12, CAPN2, CAPN5, CAPN8, CAPNS1, CAPS2, CAPZB, CARD14, CARMIL1, CARMIL2, CASP8AP2, CASP9, CASZ1, CBL, CBR1, CBR3, CCDC146, CCDC166, CCDC170, CCDC171, CCDC30, CCDC39, CCDC50, CCDC88B, CCDC88C, CCDC91, CCNF, CCNJL, CCPG1, CD14, CD163L1, CD19, CD1C, CD276, CDC25A, CDC42BPB, CDC42BPG, CDC42EP4, CDC50A, CDCA7, CDH18, CDH19, CDH26, CDIN1, CDK13, CDK18, CDKN1C, CDKN2AIP, CDKN3, CDON, CELF4, CELSR2, CELSR3, CEP104, CEP128, CEP192, CEP290, CEP57, CEP57L1, CEP85L, CEP95, CFAP119, CFAP184, CFAP210, CFAP410, CFAP61, CFAP74, CFAP97, CGN, CHAF1A, CHAMP1, CHD1, CHD2, CHD3, CHD6, CHD7, CHD8, CHD9, CHIC2, CHMP7, CHST10, CHST14, CIB4, CIC, CIITA, CIMIP2C, CISD3, CIT, CKAP5, CKB, CLASP2, CLIP4, CLSTN3, CLTC, CNGB3, CNOT1, CNOT3, CNST, CNTN5, CNTNAP5, CNTRL, COBL, COCH, COL11A1, COL12A1, COL16A1, COL1A1, COL20A1, COL21A1, COL23A1, COL26A1, COL27A1, COL28A1, COL2A1, COL3A1, COL4A1, COL4A2, COL6A2, COL6A3, COL7A1, COMMD1, COPB2, COPS4, COPS6, COQ8A, COQ8B, CPB2, CPNE3, CPNE8, CPSF3, CPSF4L, CRACD, CRB1, CRB2, CREBBP, CRISP2, CRK, CROCC, CRPPA, CRTC1, CRYBG1, CSDE1, CSMD1, CSMD3, CSNK1A1L, CSNK2A1, CSTF2T, CTCF, CTH, CTNNB1, CTNND2, CTR9, CTSW, CTSZ, CTXN3, CUL1, CUL2, CUL3, CUX1, CUX2, CUZD1, CXCL2, CYB561D2, CYB5R4, CYP19A1, CYP4F2, CYRIA, DAAM1, DAB2IP, DACT1, DAGLA, DAPK1, DAZAP1, DBN1, DCAF5, DCC, DCDC1, DCDC2B, DCTN2, DCUN1D4, DDX21, DDX24, DDX31, DDX42, DDX54, DEAF1, DENND4A, DENND4C, DENND6A, DERL2, DGAT2, DHRS3, DHX16, DHX37, DIAPH1, DLG1, DLG4, DLGAP1, DLL1, DLL4, DMBT1, DMPK, DNAH10, DNAH12, DNAH17, DNAH3, DNAH6, DNAH7, DNAI1, DNAI3, DNAJA1, DNAJB5, DNAJC1, DNAJC13, DNAJC17, DNAJC21, DNM2, DNM3, DNMT1, DNMT3A, DNMT3L, DNPEP, DOCK1, DOCK2, DOCK3, DOCK4, DOCK7, DOLPP1, DONSON, DOP1A, DOP1B, DPF2, DPP10, DPPA5, DPY19L3, DR1, DRAP1, DRC11, DSP, DST, DTWD2, DTX3L, DUS1L, DUSP16, DYNC1LI2, DYRK1A, EAF1, EBF3, ECEL1, ECHS1, EDRF1, EFHC1, EFTUD2, EGLN1, EHBP1, EHBP1L1, EHMT1, EIF2AK4, EIF2B4, EIF2B5, EIF3B, EIF3G, ELL, ELOC, ELP2, EML6, EMX1, EPB41L3, EPB41L4A, EPC1, EPHA10, EPHA4, EPHX2, EPN3, EPRS1, ERBB2, ERBB3, ERCC2, ERCC4, ERCC6, ESRP1, ETF1, ETS1, EVC2, EVX1, EXD3, EXOC3, EXT1, EXTL1, EXTL3, EYA1, EZR, F13A1, F2, FAAP100, FADS3, FAM171A1, FAM181A, FAM184A, FAM193B, FAM194C, FAM221A, FAN1, FAT3, FBN1, FBN2, FBXL19, FBXO11, FBXO16, FBXO8, FCGRT, FCSK, FERRY3, FGF14, FGFR1, FHOD1, FIGN, FILIP1L, FLII, FLT1, FLT4, FMC1-LUC7L2, FMN2, FMO2, FN1, FNDC10, FOCAD, FOXG1, FOXP1, FOXP2, FOXP4, FREM3, FRK, FRMD4B, FRY, FRYL, FSHR, FUBP3, FURIN, G3BP1, GABARAPL2, GADD45G, GAK, GALNT14, GALNT16, GALNT17, GALNT3, GALNTL5, GANAB, GAREM1, GARS1, GART, GATA4, GATAD2A, GATAD2B, GBE1, GBP2, GCC2, GCM1, GDA, GDAP1L1, GDF11, GEMIN2, GFOD2, GGA3, GGNBP2, GIGYF1, GKN2, GLI3, GLIPR1L2, GLRB, GLYR1, GMIP, GMPPA, GNAO1, GNAS, GNAT1, GOLGA2, GOLGA7, GOLGB1, GOLM1, GOLM2, GPAA1, GPBP1, GPR137, GPRC5B, GPRC5C, GPT, GRAMD1B, GRAMD2B, GRIA2, GRID2IP, GRIN2A, GRIN2B, GRIN2C, GRM1, GRM2, GRM8, GRN, GSDMC, GSK3B, GTF3C1, GTPBP8, GUCY1A2, GUCY2D, GZMA, H4C8, HACD3, HACD4, HACE1, HACL2, HAO1, HAUS3, HBB, HDAC4, HDAC5, HDIP1, HDLBP, HECTD1, HECTD4, HECW1, HFE, HFM1, HGFAC, HIP1R, HIPK4, HIVEP2, HIVEP3, HK1, HNRNPK, HNRNPM, HNRNPU, HS3ST4, HSPG2, HTR3A, HTR3D, HTR6, HYAL4, HYOU1, IARS2, IBSP, ICE1, IGF1R, IGF2BP1, IGF2R, IGFL4, IK, IKZF5, IL38, ILF2, ILK, ING3, INPP4A, INPPL1, INSR, INTS1, INTS13, INTS3, INTS5, IPO13, IQGAP1, IQGAP3, IQSEC1, IQUB, IREB2, IRF2BPL, ITFG1, ITGA2, ITGA2B, ITGA3, ITGA7, ITGAE, ITGAX, ITGB6, ITIH5, ITPKB, ITPR1, ITPR3, ITPRID2, ITPRIPL2, ITSN2, IZUMO4, JADE1, JAG1, JMJD1C, KALRN, KANSL1, KARS1, KAT14, KAT6A, KAT6B, KAT7, KAZN, KBTBD3, KCNA1, KCNB1, KCNQ5, KCP, KCTD5, KDM5A, KDM5B, KDM6B, KDR, KHSRP, KIAA0232, KIAA0825, KIDINS220, KIF11, KIF13B, KIF16B, KIF21B, KIF24, KIF26B, KIF2A, KIF3A, KIF5B, KIF7, KIFC3, KIRREL1, KIZ, KLF6, KLK10, KLK5, KMT2A, KMT2B, KMT2C, KMT2D, KMT2E, KMT5B, KPNA1, KRI1, KRR1, LAMA5, LAMC3, LARP1, LARP4B, LARP7, LARS1, LCT, LDHC, LDLRAD1, LGI1, LGR4, LHX2, LIPI, LMLN, LMNB1, LMNTD2, LMO7, LMTK2, LONP1, LONRF2, LOXL1, LOXL3, LPA, LPCAT4, LPGAT1, LRBA, LRFN4, LRP1, LRP1B, LRP2, LRPPRC, LRRC40, LRRC72, LRRFIP2, LRRIQ3, LRRIQ4, LTBP1, LTC4S, LUC7L, LYST, LZTS2, MAB21L3, MAGI1, MAP1B, MAP2, MAP2K4, MAP3K1, MAP3K12, MAP3K5, MAP3K6, MAP4K4, MAPK8IP3, MAPKAP1, MAPKBP1, MARCHF6, MARF1, MARK2, MARVELD1, MASP2, MAST4, MBD5, MBTD1, MBTPS1, MCC, MCMDC2, MCTP2, MDC1, MDN1, ME2, MEAF6, MED12L, MED13, MED13L, MED16, MED23, MED24, MED25, MED8, MEF2C, MEGF10, MEIS1, MEIS2, MEPE, METTL22, METTL27, MEX3B, MEX3C, MGA, MGAM, MGAT5, MIA2, MIB1, MICALL2, MICU1, MIER3, MINPP1, MIS12, MIS18BP1, MKNK1, MMAA, MME, MMS19, MOBP, MON2, MORC3, MPL, MPND, MPP7, MPZ, MRC2, MROH1, MRPL22, MRPL32, MRPL35, MSL1, MSRA, MST1R, MTBP, MTDH, MTERF1, MTMR4, MTMR9, MTPAP, MTUS1, MUC16, MYBPC2, MYBPH, MYCL, MYCN, MYH10, MYH6, MYH7B, MYL11, MYL6B, MYLK3, MYO1A, MYO1C, MYO1D, MYO1F, MYOM2, MYORG, MYPN, MYRF, MYRIP, MYSM1, MYT1L, N4BP2, N4BP2L1, NAA15, NALCN, NAPG, NARS1, NBAS, NBEA, NBEAL2, NCAM2, NCAPD2, NCAPG2, NCBP3, NCLN, NCOR1, NDUFS1, NEB, NECAP2, NEGR1, NEK3, NEMP1, NEO1, NEXN, NF1, NFASC, NFIA, NFIB, NFIX, NFX1, NGLY1, NIBAN2, NIN, NIPBL, NIT2, NKX2-1, NLGN2, NLRP1, NLRP2, NMBR, NMI, NNT, NOL11, NOL3, NOL4, NOL9, NOM1, NOP14, NOS3, NOTCH1, NOTCH2, NOTUM, NPAS1, NPAT, NR3C2, NR4A1, NRXN1, NSD1, NSD2, NSD3, NT5C2, NUB1, NUCKS1, NUCLEOLIN, NUFIP1, NUP205, NUP85, NUS1, NVL, NXPE4, OBI1, ODC1, OGA, OGFOD2, OMA1, OPA1, OR9A2, OS9, OSBP, OTOGL, OTUD6B, OTUD7A, OTX2, OVCH2, OXCT1, P2RX1, P3H2, PACS1, PADI1, PADI3, PAF1, PALB2, PANK2, PARK7, PAX3, PAXBP1, PBX1, PBXIP1, PCBP2, PCDH1, PCLO, PCM1, PCNT, PCNX2, PCNX3, PCNX4, PCSK5, PCSK6, PDCD11, PDCD5, PDCD6IP, PDE10A, PDE11A, PDE1B, PDE6B, PDGFRA, PDHB, PDK1, PDLIM4, PDXK, PDZD7, PEX5, PGAM5, PGAP1, PGM5, PHACTR3, PHF12, PHF20, PHF20L1, PHF21A, PHLDB1, PHRF1, PIAS2, PICALM, PIEZO2, PIK3R1, PIKFYVE, PITPNA, PITRM1, PKD1, PKD1L1, PKHD1, PKN2, PKP2, PKP3, PKP4, PLA2G15, PLA2R1, PLB1, PLCB3, PLCB4, PLCG1, PLD1, PLD3, PLEC, PLEK, PLEKHA5, PLEKHB2, PLEKHH2, PLG, PLPP6, PLXNA2, PLXNB1, PLXND1, PMPCB, PNISR, PNLIP, PNLIPRP1, POGZ, POLD1, POLE2, POLM, POLR3A, POSTN, POU3F3, PPARGC1A, PPFIA2, PPFIBP1, PPIL6, PPM1D, PPM1L, PPP1R12A, PPP1R1A, PPP1R21, PPP2CA, PPP2R2A, PPP3CA, PPP3CC, PPP4R1, PPP6R3, PPRC1, PRAG1, PRDM10, PRDM2, PREP, PREX2, PRICKLE2, PRIMPOL, PRKAR1A, PRKCZ, PRMT3, PRMT7, PRPF38B, PRPF40A, PRPF8, PRR12, PRSS12, PRSS16, PRSS22, PRSS23, PSD2, PSMD11, PSMD12, PSMD8, PSME2, PTAR1, PTCH1, PTEN, PTGR1, PTK2B, PTPN14, PTPN21, PTPN22, PTPRB, PTPRC, PTPRD, PTPRE, PTPRJ, PUF60, PUM1, PUM2, PURA, PWWP3A, PYY, QRICH1, QRICH2, QSER1, RAB11FIP1, RAB11FIP2, RAB1A, RAB27A, RAB28, RAB34, RAB35, RAB6A, RABGAP1, RABGAP1L, RAC1, RAD51AP2, RAD54L, RAI1, RALGAPA2, RANBP17, RANBP9, RANGRF, RAP1B, RAP2B, RAPGEF1, RAPGEF2, RAPGEF3, RAPGEF5, RARG, RASA3, RASAL1, RASAL3, RASGRF2, RASGRP1, RASSF8, RBBP5, RBFOX3, RBL1, RBL2, RBM22, RBM28, RBMS1, RBPMS, RC3H1, RCHY1, RDX, RECK, REEP2, RER1, RESF1, RET, RFX3, RFX7, RFXANK, RGP1, RGS22, RGS7, RIMOC1, RINT1, RMDN3, RNF112, RNF135, RNF175, RNF19B, ROBO1, ROBO2, ROBO3, ROBO4, ROCK1, ROCK2, RORA, RPAP1, RPE65, RPS16, RPS20, RPS3A, RPS6KA2, RRBP1, RRM1, RRP1, RSPO3, RTN1, RTN3, RTN4, RUFY3, RUFY4, RUNX2, RXRB, RYR1, RYR3, S1PR2, SALL3, SAMD4A, SAMHD1, SAP130, SAP30, SATB1, SATB2, SBF2, SBSPON, SCAF1, SCAF4, SCARB1, SCARB2, SCGN, SCLT1, SCN1A, SCN2A, SCN4A, SCN8A, SCRN2, SCUBE3, SDCCAG8, SEC31A, SECISBP2, SECISBP2L, SEL1L2, SELENOP, SELL, SELP, SELPLG, SEMA3D, SEMA4F, SEMA6B, SEMA6D, SENP6, SERPINA10, SERPINB7, SERPINB9, SERPINC1, SESN3, SETBP1, SETD1A, SETD1B, SETD5, SFPQ, SGPP2, SGSM2, SH2D4A, SH3PXD2B, SHFL, SHH, SHISAL2B, SHPRH, SHQ1, SIDT2, SIGLEC12, SIGLEC8, SIN3A, SIPA1, SIPA1L1, SIPA1L3, SKI, SKP2, SLAIN1, SLC10A1, SLC12A2, SLC12A6, SLC12A7, SLC15A3, SLC16A3, SLC17A2, SLC22A8, SLC22A9, SLC25A31, SLC25A37, SLC26A4, SLC28A1, SLC29A1, SLC29A3, SLC29A4, SLC2A1, SLC2A10, SLC30A6, SLC34A3, SLC35A4, SLC35B4, SLC35E3, SLC35F5, SLC36A4, SLC37A4, SLC39A6, SLC39A8, SLC3A2, SLC44A4, SLC4A1, SLC4A10, SLC4A11, SLC6A1, SLC6A5, SLC6A9, SLC8A2, SLTM, SLU7, SLX4, SMAD6, SMARCAL1, SMARCD1, SMPD2, SMURF2, SNAP25, SNAP91, SNAPC4, SNRNP70, SNTA1, SNX11, SOBP, SOCS7, SORL1, SOX11, SOX2, SOX5, SOX6, SOX9, SPAG6, SPATA2, SPATA21, SPATA2L, SPEG, SPEN, SPHK2, SPMAP2L, SPOP, SPRY2, SPRYD3, SPTAN1, SPTB, SPTBN1, SPTBN4, SRCIN1, SRGAP1, SRPRA, SRRM2, SRRM3, SRRT, SRSF11, SSH2, SSRP1, ST3GAL2, STAB1, STARD10, STARD9, STAT4, STK32A, STK4, STOML1, STOX2, STRIP1, STRN, STX8, STXBP1, STXBP6, SUFU, SUMO2, SUN1, SUPT6H, SUZ12, SVEP1, SWT1, SYCP2, SYN2, SYNE1, SYNE4, SYNGAP1, SYNJ2, SYT14, SYTL1, SZT2, TAB2, TACC2, TADA2A, TAF1C, TAF2, TAF3, TAF5, TAF9, TANC2, TANK, TAOK1, TAOK3, TBC1D1, TBC1D19, TBC1D2, TBC1D4, TBCK, TBK1, TBL1XR1, TBR1, TBX3, TCERG1, TCF12, TCF4, TCF7, TCF7L2, TCIRG1, TCP11, TEC, TEDC2, TEK, TENM4, TESK1, TET2, TET3, TEX14, TFR2, TFRC, TGFB2, TGM1, TGM7, THAP10, THRB, THSD7A, THUMPD1, TICRR, TINAGL1, TLE3, TLE4, TLK2, TLN2, TMED7-TICAM2, TMEM131, TMEM132A, TMEM67, TMEM98, TMPRSS7, TNC, TNFRSF21, TNFRSF25, TNFSF8, TNKS, TNNI1, TNPO3, TNRC6A, TNXB, TOMM20L, TOP1MT, TOP2B, TOPAZ1, TPO, TPR, TRAF7, TRAPPC11, TRAPPC14, TRAPPC9, TRARG1, TRH, TRIM11, TRIM23, TRIM25, TRIM3, TRIM41, TRIM8, TRIO, TRIP12, TRMT11, TROAP, TRPA1, TRPC4, TRPM7, TRPS1, TRPV2, TSC1, TSC2, TSEN2, TSHZ3, TSLIG3A, TSPAN15, TSPAN33, TTBK1, TTC12, TTC17, TTC9C, TTLL10, TTLL4, TTN, TTPAL, TUBB4B, TXLNB, TXNDC11, UACA, UBA2, UBAP2L, UBE2G1, UBE2H, UBE3C, UBR3, UBR4, UBR5, UBTF, UCKL1, UGGT1, UNC119B, UNC13C, UNC13D, UNC5A, UNC80, UROC1, USO1, USP14, USP34, USP36, USP4, USP44, USP53, USP7, USP8, UTP3, UTP4, UVSSA, VAPA, VARS2, VAV1, VAV3, VCP, VDR, VEGFA, VEZF1, VLDLR, VPS13A, VPS13B, VPS13C, VPS13D, VPS52, VWCE, VWF, WAC, WAPL, WASF3, WASHC4, WBP4, WDFY3, WDHD1, WDR17, WDR20, WDR26, WDR3, WDR41, WDR48, WDR6, WFS1, WTIP, WWC1, WWP2, XAB2, XDH, XPNPEP1, XRCC1, YAP1, YJU2, YME1L1, YY1, ZBED8L, ZBTB1, ZBTB10, ZBTB18, ZBTB20, ZBTB34, ZBTB7A, ZC3H13, ZC3H7A, ZCCHC2, ZDBF2, ZEB2, ZFHX2, ZFHX3, ZFHX4, ZFP14, ZFP36L1, ZFP64, ZFPL1, ZFPM1, ZIC1, ZKSCAN5, ZMIZ1, ZMYM2, ZMYND11, ZNF121, ZNF148, ZNF24, ZNF250, ZNF292, ZNF335, ZNF385C, ZNF451, ZNF462, ZNF521, ZNF574, ZNF609, ZNF618, ZNF644, ZNF699, ZNF700, ZNF775, ZNF827, ZNF831, ZNF852, ZPBP2, ZRANB3, ZSCAN5A, ZSWIM2, ZSWIM5, ZSWIM6, ZWINT

Column: 41586_2025_9579_MOESM4_ESM.xlsx-Suppl_Tab_S5-gene_name
Genes (1583): AAAS, AADAC, AAR2, ABCA13, ABCA8, ABCC9, ABCF2-H2BK1, ABHD3, ABL1, ACAD9, ACO1, ACRBP, ACSBG2, ACSL3, ACSM4, ACSS1, ACSS3, ACTA1, ACTL6A, ACTL7A, ACTN1, ACTN4, ACTR8, ADAMTS13, ADAMTS17, ADAMTS19, ADAMTS3, ADAMTSL1, ADARB2, ADCY1, ADCY8, ADGRB1, ADGRB3, ADGRL1, ADH4, ADNP, AFDN, AFF1, AFP, AGBL1, AHCYL2, AHDC1, AK7, AKNA, ALCAM, ALG2, ALG8, ALK, ALX4, AMBRA1, AMMECR1L, AMPH, ANAPC15, ANK1, ANK2, ANK3, ANKRD11, ANKRD12, ANKRD17, ANKRD2, ANKRD44, ANKRD52, ANP32A, ANXA9, AP1G1, AP2A2, AP4M1, APPL2, AQP10, AQR, ARFGAP1, ARFGEF1, ARHGAP15, ARHGAP32, ARHGAP35, ARHGAP45, ARHGEF40, ARID1A, ARID1B, ARID2, ARID4A, ARL15, ARMH3, ARRDC1, ASAP2, ASAP3, ASCC1, ASCC3, ASH1L, ASH2L, ASPDH, ASPH, ASPM, ASTL, ASXL1, ASXL3, ATG13, ATG16L2, ATM, ATOH7, ATP10D, ATP13A2, ATP13A3, ATP1B1, ATP2A3, ATP2B1, ATP7B, ATP8B4, ATP9A, ATR, ATRN, ATRNL1, ATXN1, ATXN1L, ATXN2, ATXN7L3, ATXN7L3B, AURKAIP1, AUTS2, AXIN1, B3GNT2, BAZ1A, BAZ2B, BBS9, BCAS3, BCL11A, BCL11B, BCL3, BCL7C, BCS1L, BICD2, BICRA, BLTP1, BMP1, BMPR2, BNC2, BPIFA3, BPIFB2, BPNT2, BPTF, BRCA1, BRCA2, BRINP2, BRPF1, BRSK1, BRWD1, BSG, BTAF1, BZW1, C10orf88, C14orf119, C1orf198, C2CD5, C3AR1, C5, C8G, C9orf72, CABP4, CACNA1A, CACNA1C, CACNA1E, CACNA2D4, CADM3, CADPS, CAMK2A, CAMK2B, CAMSAP1, CAMTA1, CAMTA2, CAPN12, CAPN2, CAPN5, CAPN8, CAPNS1, CAPS2, CAPZB, CARD14, CARMIL1, CARMIL2, CASP8AP2, CASP9, CASZ1, CBL, CBR1, CBR3, CCDC146, CCDC166, CCDC170, CCDC171, CCDC30, CCDC39, CCDC50, CCDC88B, CCDC88C, CCDC91, CCNF, CCNJL, CCPG1, CD14, CD163L1, CD19, CD1C, CD276, CDC25A, CDC42BPB, CDC42BPG, CDC42EP4, CDC50A, CDCA7, CDH18, CDH19, CDH26, CDIN1, CDK13, CDK18, CDKN1C, CDKN2AIP, CDKN3, CDON, CELF4, CELSR2, CELSR3, CEP104, CEP128, CEP192, CEP290, CEP57, CEP57L1, CEP85L, CEP95, CFAP119, CFAP184, CFAP210, CFAP410, CFAP61, CFAP74, CFAP97, CGN, CHAF1A, CHAMP1, CHD1, CHD2, CHD3, CHD6, CHD7, CHD8, CHD9, CHIC2, CHMP7, CHST10, CHST14, CIB4, CIC, CIITA, CIMIP2C, CISD3, CIT, CKAP5, CKB, CLASP2, CLIP4, CLSTN3, CLTC, CNGB3, CNOT1, CNOT3, CNST, CNTN5, CNTNAP5, CNTRL, COBL, COCH, COL11A1, COL12A1, COL16A1, COL1A1, COL20A1, COL21A1, COL23A1, COL26A1, COL27A1, COL28A1, COL2A1, COL3A1, COL4A1, COL4A2, COL6A2, COL6A3, COL7A1, COMMD1, COPB2, COPS4, COPS6, COQ8A, COQ8B, CPB2, CPNE3, CPNE8, CPSF3, CPSF4L, CRACD, CRB1, CRB2, CREBBP, CRISP2, CRK, CROCC, CRPPA, CRTC1, CRYBG1, CSDE1, CSMD1, CSMD3, CSNK1A1L, CSNK2A1, CSTF2T, CTCF, CTH, CTNNB1, CTNND2, CTR9, CTSW, CTSZ, CTXN3, CUL1, CUL2, CUL3, CUX1, CUX2, CUZD1, CXCL2, CYB561D2, CYB5R4, CYP19A1, CYP4F2, CYRIA, DAAM1, DAB2IP, DACT1, DAGLA, DAPK1, DAZAP1, DBN1, DCAF5, DCC, DCDC1, DCDC2B, DCTN2, DCUN1D4, DDX21, DDX24, DDX31, DDX42, DDX54, DEAF1, DENND4A, DENND4C, DENND6A, DERL2, DGAT2, DHRS3, DHX16, DHX37, DIAPH1, DLG1, DLG4, DLGAP1, DLL1, DLL4, DMBT1, DMPK, DNAH10, DNAH12, DNAH17, DNAH3, DNAH6, DNAH7, DNAI1, DNAI3, DNAJA1, DNAJB5, DNAJC1, DNAJC13, DNAJC17, DNAJC21, DNM2, DNM3, DNMT1, DNMT3A, DNMT3L, DNPEP, DOCK1, DOCK2, DOCK3, DOCK4, DOCK7, DOLPP1, DONSON, DOP1A, DOP1B, DPF2, DPP10, DPPA5, DPY19L3, DR1, DRAP1, DRC11, DSP, DST, DTWD2, DTX3L, DUS1L, DUSP16, DYNC1LI2, DYRK1A, EAF1, EBF3, ECEL1, ECHS1, EDRF1, EFHC1, EFTUD2, EGLN1, EHBP1, EHBP1L1, EHMT1, EIF2AK4, EIF2B4, EIF2B5, EIF3B, EIF3G, ELL, ELOC, ELP2, EML6, EMX1, EPB41L3, EPB41L4A, EPC1, EPHA10, EPHA4, EPHX2, EPN3, EPRS1, ERBB2, ERBB3, ERCC2, ERCC4, ERCC6, ESRP1, ETF1, ETS1, EVC2, EVX1, EXD3, EXOC3, EXT1, EXTL1, EXTL3, EYA1, EZR, F13A1, F2, FAAP100, FADS3, FAM171A1, FAM181A, FAM184A, FAM193B, FAM194C, FAM221A, FAN1, FAT3, FBN1, FBN2, FBXL19, FBXO11, FBXO16, FBXO8, FCGRT, FCSK, FERRY3, FGF14, FGFR1, FHOD1, FIGN, FILIP1L, FLII, FLT1, FLT4, FMC1-LUC7L2, FMN2, FMO2, FN1, FNDC10, FOCAD, FOXG1, FOXP1, FOXP2, FOXP4, FREM3, FRK, FRMD4B, FRY, FRYL, FSHR, FUBP3, FURIN, G3BP1, GABARAPL2, GADD45G, GAK, GALNT14, GALNT16, GALNT17, GALNT3, GALNTL5, GANAB, GAREM1, GARS1, GART, GATA4, GATAD2A, GATAD2B, GBE1, GBP2, GCC2, GCM1, GDA, GDAP1L1, GDF11, GEMIN2, GFOD2, GGA3, GGNBP2, GIGYF1, GKN2, GLI3, GLIPR1L2, GLRB, GLYR1, GMIP, GMPPA, GNAO1, GNAS, GNAT1, GOLGA2, GOLGA7, GOLGB1, GOLM1, GOLM2, GPAA1, GPBP1, GPR137, GPRC5B, GPRC5C, GPT, GRAMD1B, GRAMD2B, GRIA2, GRID2IP, GRIN2A, GRIN2B, GRIN2C, GRM1, GRM2, GRM8, GRN, GSDMC, GSK3B, GTF3C1, GTPBP8, GUCY1A2, GUCY2D, GZMA, H4C8, HACD3, HACD4, HACE1, HACL2, HAO1, HAUS3, HBB, HDAC4, HDAC5, HDIP1, HDLBP, HECTD1, HECTD4, HECW1, HFE, HFM1, HGFAC, HIP1R, HIPK4, HIVEP2, HIVEP3, HK1, HNRNPK, HNRNPM, HNRNPU, HS3ST4, HSPG2, HTR3A, HTR3D, HTR6, HYAL4, HYOU1, IARS2, IBSP, ICE1, IGF1R, IGF2BP1, IGF2R, IGFL4, IK, IKZF5, IL38, ILF2, ILK, ING3, INPP4A, INPPL1, INSR, INTS1, INTS13, INTS3, INTS5, IPO13, IQGAP1, IQGAP3, IQSEC1, IQUB, IREB2, IRF2BPL, ITFG1, ITGA2, ITGA2B, ITGA3, ITGA7, ITGAE, ITGAX, ITGB6, ITIH5, ITPKB, ITPR1, ITPR3, ITPRID2, ITPRIPL2, ITSN2, IZUMO4, JADE1, JAG1, JMJD1C, KALRN, KANSL1, KARS1, KAT14, KAT6A, KAT6B, KAT7, KAZN, KBTBD3, KCNA1, KCNB1, KCNQ5, KCP, KCTD5, KDM5A, KDM5B, KDM6B, KDR, KHSRP, KIAA0232, KIAA0825, KIDINS220, KIF11, KIF13B, KIF16B, KIF21B, KIF24, KIF26B, KIF2A, KIF3A, KIF5B, KIF7, KIFC3, KIRREL1, KIZ, KLF6, KLK10, KLK5, KMT2A, KMT2B, KMT2C, KMT2D, KMT2E, KMT5B, KPNA1, KRI1, KRR1, LAMA5, LAMC3, LARP1, LARP4B, LARP7, LARS1, LCT, LDHC, LDLRAD1, LGI1, LGR4, LHX2, LIPI, LMLN, LMNB1, LMNTD2, LMO7, LMTK2, LONP1, LONRF2, LOXL1, LOXL3, LPA, LPCAT4, LPGAT1, LRBA, LRFN4, LRP1, LRP1B, LRP2, LRPPRC, LRRC40, LRRC72, LRRFIP2, LRRIQ3, LRRIQ4, LTBP1, LTC4S, LUC7L, LYST, LZTS2, MAB21L3, MAGI1, MAP1B, MAP2, MAP2K4, MAP3K1, MAP3K12, MAP3K5, MAP3K6, MAP4K4, MAPK8IP3, MAPKAP1, MAPKBP1, MARCHF6, MARF1, MARK2, MARVELD1, MASP2, MAST4, MBD5, MBTD1, MBTPS1, MCC, MCMDC2, MCTP2, MDC1, MDN1, ME2, MEAF6, MED12L, MED13, MED13L, MED16, MED23, MED24, MED25, MED8, MEF2C, MEGF10, MEIS1, MEIS2, MEPE, METTL22, METTL27, MEX3B, MEX3C, MGA, MGAM, MGAT5, MIA2, MIB1, MICALL2, MICU1, MIER3, MINPP1, MIS12, MIS18BP1, MKNK1, MMAA, MME, MMS19, MOBP, MON2, MORC3, MPL, MPND, MPP7, MPZ, MRC2, MROH1, MRPL22, MRPL32, MRPL35, MSL1, MSRA, MST1R, MTBP, MTDH, MTERF1, MTMR4, MTMR9, MTPAP, MTUS1, MUC16, MYBPC2, MYBPH, MYCL, MYCN, MYH10, MYH6, MYH7B, MYL11, MYL6B, MYLK3, MYO1A, MYO1C, MYO1D, MYO1F, MYOM2, MYORG, MYPN, MYRF, MYRIP, MYSM1, MYT1L, N4BP2, N4BP2L1, NAA15, NALCN, NAPG, NARS1, NBAS, NBEA, NBEAL2, NCAM2, NCAPD2, NCAPG2, NCBP3, NCLN, NCOR1, NDUFS1, NEB, NECAP2, NEGR1, NEK3, NEMP1, NEO1, NEXN, NF1, NFASC, NFIA, NFIB, NFIX, NFX1, NGLY1, NIBAN2, NIN, NIPBL, NIT2, NKX2-1, NLGN2, NLRP1, NLRP2, NMBR, NMI, NNT, NOL11, NOL3, NOL4, NOL9, NOM1, NOP14, NOS3, NOTCH1, NOTCH2, NOTUM, NPAS1, NPAT, NR3C2, NR4A1, NRXN1, NSD1, NSD2, NSD3, NT5C2, NUB1, NUCKS1, NUCLEOLIN, NUFIP1, NUP205, NUP85, NUS1, NVL, NXPE4, OBI1, ODC1, OGA, OGFOD2, OMA1, OPA1, OR9A2, OS9, OSBP, OTOGL, OTUD6B, OTUD7A, OTX2, OVCH2, OXCT1, P2RX1, P3H2, PACS1, PADI1, PADI3, PAF1, PALB2, PANK2, PARK7, PAX3, PAXBP1, PAXX, PBX1, PBXIP1, PCBP2, PCDH1, PCLO, PCM1, PCNT, PCNX2, PCNX3, PCNX4, PCSK5, PCSK6, PDCD11, PDCD5, PDCD6IP, PDE10A, PDE11A, PDE1B, PDE6B, PDGFRA, PDHB, PDK1, PDLIM4, PDXK, PDZD7, PEX5, PGAM5, PGAP1, PGM5, PHACTR3, PHF12, PHF20, PHF20L1, PHF21A, PHLDB1, PHRF1, PIAS2, PICALM, PIEZO2, PIK3R1, PIKFYVE, PITPNA, PITRM1, PKD1, PKD1L1, PKHD1, PKN2, PKP2, PKP3, PKP4, PLA2G15, PLA2R1, PLB1, PLCB3, PLCB4, PLCG1, PLD1, PLD3, PLEC, PLEK, PLEKHA5, PLEKHB2, PLEKHH2, PLG, PLPP6, PLXNA2, PLXNB1, PLXND1, PMPCB, PNISR, PNLIP, PNLIPRP1, POGZ, POLD1, POLE2, POLM, POLR3A, POSTN, POU3F3, PPARGC1A, PPFIA2, PPFIBP1, PPIL6, PPM1D, PPM1L, PPP1R12A, PPP1R1A, PPP1R21, PPP2CA, PPP2R2A, PPP3CA, PPP3CC, PPP4R1, PPP6R3, PPRC1, PRAG1, PRDM10, PRDM2, PREP, PREX2, PRICKLE2, PRIMPOL, PRKAR1A, PRKCZ, PRMT3, PRMT7, PRPF38B, PRPF40A, PRPF8, PRR12, PRSS12, PRSS16, PRSS22, PRSS23, PSD2, PSMD11, PSMD12, PSMD8, PSME2, PTAR1, PTCH1, PTEN, PTGR1, PTK2B, PTPN14, PTPN21, PTPN22, PTPRB, PTPRC, PTPRD, PTPRE, PTPRJ, PUF60, PUM1, PUM2, PURA, PWWP3A, PYY, QRICH1, QRICH2, QSER1, RAB11FIP1, RAB11FIP2, RAB1A, RAB27A, RAB28, RAB34, RAB35, RAB6A, RABGAP1, RABGAP1L, RAC1, RAD51AP2, RAD54L, RAI1, RALGAPA2, RANBP17, RANBP9, RANGRF, RAP1B, RAP2B, RAPGEF1, RAPGEF2, RAPGEF3, RAPGEF5, RARG, RASA3, RASAL1, RASAL3, RASGRF2, RASGRP1, RASSF8, RBBP5, RBFOX3, RBL1, RBL2, RBM22, RBM28, RBMS1, RBPMS, RC3H1, RCHY1, RDX, RECK, REEP2, RER1, RESF1, RET, RFX3, RFX7, RFXANK, RGP1, RGS22, RGS7, RIMOC1, RINT1, RMDN3, RNF112, RNF135, RNF175, RNF19B, ROBO1, ROBO2, ROBO3, ROBO4, ROCK1, ROCK2, RORA, RPAP1, RPE65, RPS16, RPS20, RPS3A, RPS6KA2, RRBP1, RRM1, RRP1, RSPO3, RTN1, RTN3, RTN4, RUFY3, RUFY4, RUNX2, RXRB, RYR1, RYR3, S1PR2, SALL3, SAMD4A, SAMHD1, SAP130, SAP30, SATB1, SATB2, SBF2, SBSPON, SCAF1, SCAF4, SCARB1, SCARB2, SCGN, SCLT1, SCN1A, SCN2A, SCN4A, SCN8A, SCRN2, SCUBE3, SDCCAG8, SEC31A, SECISBP2, SECISBP2L, SEL1L2, SELENOP, SELL, SELP, SELPLG, SEMA3D, SEMA4F, SEMA6B, SEMA6D, SENP6, SERPINA10, SERPINB7, SERPINB9, SERPINC1, SESN3, SETBP1, SETD1A, SETD1B, SETD5, SFPQ, SGPP2, SGSM2, SH2D4A, SH3PXD2B, SHFL, SHH, SHISAL2B, SHPRH, SHQ1, SIDT2, SIGLEC12, SIGLEC8, SIN3A, SIPA1, SIPA1L1, SIPA1L3, SKI, SKP2, SLAIN1, SLC10A1, SLC12A2, SLC12A6, SLC12A7, SLC15A3, SLC16A3, SLC17A2, SLC22A8, SLC22A9, SLC25A31, SLC25A37, SLC26A4, SLC28A1, SLC29A1, SLC29A3, SLC29A4, SLC2A1, SLC2A10, SLC30A6, SLC34A3, SLC35A4, SLC35B4, SLC35E3, SLC35F5, SLC36A4, SLC37A4, SLC39A6, SLC39A8, SLC3A2, SLC44A4, SLC4A1, SLC4A10, SLC4A11, SLC6A1, SLC6A5, SLC6A9, SLC8A2, SLTM, SLU7, SLX4, SMAD6, SMARCAL1, SMARCD1, SMPD2, SMURF2, SNAP25, SNAP91, SNAPC4, SNRNP70, SNTA1, SNX11, SOBP, SOCS7, SORL1, SOX11, SOX2, SOX5, SOX6, SOX9, SPAG6, SPATA2, SPATA21, SPATA2L, SPEG, SPEN, SPHK2, SPMAP2L, SPOP, SPRY2, SPRYD3, SPTAN1, SPTB, SPTBN1, SPTBN4, SRCIN1, SRGAP1, SRPRA, SRRM2, SRRM3, SRRT, SRSF11, SSH2, SSRP1, ST3GAL2, STAB1, STARD10, STARD9, STAT4, STK32A, STK4, STOML1, STOX2, STRIP1, STRN, STX8, STXBP1, STXBP6, SUFU, SUMO2, SUN1, SUPT6H, SUZ12, SVEP1, SWT1, SYCP2, SYN2, SYNE1, SYNE4, SYNGAP1, SYNJ2, SYT14, SYTL1, SZT2, TAB2, TACC2, TADA2A, TAF1C, TAF2, TAF3, TAF5, TAF9, TANC2, TANK, TAOK1, TAOK3, TBC1D1, TBC1D19, TBC1D2, TBC1D4, TBCK, TBK1, TBL1XR1, TBR1, TBX3, TCERG1, TCF12, TCF4, TCF7, TCF7L2, TCIRG1, TCP11, TEC, TEDC2, TEK, TENM4, TESK1, TET2, TET3, TEX14, TFR2, TFRC, TGFB2, TGM1, TGM7, THAP10, THRB, THSD7A, THUMPD1, TICRR, TINAGL1, TLE3, TLE4, TLK2, TLN2, TMED7-TICAM2, TMEM131, TMEM132A, TMEM67, TMEM98, TMPRSS7, TNC, TNFRSF21, TNFRSF25, TNFSF8, TNKS, TNNI1, TNPO3, TNRC6A, TNXB, TOMM20L, TOP1MT, TOP2B, TOPAZ1, TPO, TPR, TRAF7, TRAPPC11, TRAPPC14, TRAPPC9, TRARG1, TRH, TRIM11, TRIM23, TRIM25, TRIM3, TRIM41, TRIM8, TRIO, TRIP12, TRMT11, TROAP, TRPA1, TRPC4, TRPM7, TRPS1, TRPV2, TSC1, TSC2, TSEN2, TSHZ3, TSLIG3A, TSPAN15, TSPAN33, TTBK1, TTC12, TTC17, TTC9C, TTLL10, TTLL4, TTN, TTPAL, TUBB4B, TXLNB, TXNDC11, UACA, UBA2, UBAP2L, UBE2G1, UBE2H, UBE3C, UBR3, UBR4, UBR5, UBTF, UCKL1, UGGT1, UNC119B, UNC13C, UNC13D, UNC5A, UNC80, UROC1, USO1, USP14, USP34, USP36, USP4, USP44, USP53, USP7, USP8, UTP3, UTP4, UVSSA, VAPA, VARS2, VAV1, VAV3, VCP, VDR, VEGFA, VEZF1, VLDLR, VPS13A, VPS13B, VPS13C, VPS13D, VPS52, VWCE, VWF, WAC, WAPL, WASF3, WASHC4, WBP4, WDFY3, WDHD1, WDR17, WDR20, WDR26, WDR3, WDR41, WDR48, WDR6, WFS1, WTIP, WWC1, WWP2, XAB2, XDH, XPNPEP1, XRCC1, YAP1, YJU2, YME1L1, YY1, ZBED8L, ZBTB1, ZBTB10, ZBTB18, ZBTB20, ZBTB34, ZBTB7A, ZC3H13, ZC3H7A, ZCCHC2, ZDBF2, ZEB2, ZFHX2, ZFHX3, ZFHX4, ZFP14, ZFP36L1, ZFP64, ZFPL1, ZFPM1, ZIC1, ZKSCAN5, ZMIZ1, ZMYM2, ZMYND11, ZNF121, ZNF148, ZNF24, ZNF250, ZNF292, ZNF335, ZNF385C, ZNF451, ZNF462, ZNF521, ZNF574, ZNF609, ZNF618, ZNF644, ZNF699, ZNF700, ZNF775, ZNF827, ZNF831, ZNF852, ZPBP2, ZRANB3, ZSCAN5A, ZSWIM2, ZSWIM5, ZSWIM6, ZWINT
